Source: Rummagene, which extracts columns of genes from supplementary tables. Genes are given as human symbols even where the study used another organism, and not in the table's order.

Genes (752): AFF4, AGT, AHR, AIMP1, AIP, AIRE, AMBN, AMH, ANGPT1, ANGPT2, ANKRD42, AR, AREG, ARID1A, ARID1B, ARID2, ARID5A, ARNT, ARNT2, ASCL2, ASH1L, ATF1, ATF2, ATF3, ATF4, ATF6, ATF6B, ATF7, ATN1, BACH1, BACH2, BARD1, BARX2, BCL10, BCL3, BCL6, BCL6B, BDNF, BHLHE40, BMAL1, BMI1, BMP10, BMP15, BMP2, BMP4, BMP6, BMP7, BRCA1, BRCA2, BRD7, BTC, BTG2, C5, CALCOCO1, CALR, CARM1, CBFB, CBL, CBX1, CBX3, CBX4, CBX5, CCL1, CCL11, CCL18, CCL2, CCL22, CCL3, CCL3L3, CCL4, CCL5, CCL7, CCN2, CCN5, CCN6, CCND1, CCNE1, CCNT1, CD40LG, CD70, CDKN2A, CDX2, CEBPA, CEBPB, CEBPD, CEBPE, CERS2, CERS6, CIITA, CLEC11A, CLOCK, CMTM8, CNOT7, CNTF, CREB1, CREB3, CREB3L1, CREBBP, CREM, CRH, CSF1, CSF2, CSF3, CSHL1, CTBP2, CTCF, CTF1, CTNNB1, CUX1, CX3CL1, CXCL1, CXCL10, CXCL12, CXCL2, CXCL3, CXCL5, CXCL6, CXCL8, DACH1, DAXX, DBP, DDIT3, DEK, DKK1, DLX4, DNAJB6, DRAP1, DTX1, E2F1, E2F2, E2F3, E2F4, E2F5, E2F6, E2F7, E2F8, E4F1, EAF1, EAF2, EBI3, EDN1, EED, EGF, EGR1, EGR2, EGR3, EHF, EHMT2, ELF3, ELF4, ELK1, ELK3, ELK4, ELL, ELOA, EMX2, EN1, EOMES, EP300, EPAS1, EPO, EREG, ERF, ERG, ESR1, ESR2, ESRRA, ESRRG, ETS1, ETS2, ETV1, ETV4, ETV5, ETV6, ETV7, EZH2, FAM3B, FANK1, FASLG, FBXW7, FGF1, FGF10, FGF13, FGF16, FGF19, FGF2, FGF21, FGF3, FGF4, FGF5, FGF6, FGF7, FGF8, FGF9, FHL2, FLI1, FLT3LG, FOS, FOSB, FOSL1, FOSL2, FOXA1, FOXA2, FOXA3, FOXC1, FOXC2, FOXD3, FOXG1, FOXL2, FOXM1, FOXN4, FOXO1, FOXO3, FOXO4, FOXP3, GABPA, GABPB1, GAS6, GATA1, GATA2, GATA3, GATA4, GATA6, GDF15, GDF2, GDF5, GDF9, GDNF, GFI1, GFI1B, GH1, GHRL, GLI1, GLI2, GLI3, GLIS2, GMFG, GMNN, GPBP1, GPS2, GRHL2, GRN, GRP, GSC, GTF2B, GTF2H4, GTF2I, GTF2IRD1, H2AX, HAND1, HAND2, HBEGF, HBP1, HDAC1, HDAC10, HDAC2, HDAC3, HDAC4, HDAC5, HDAC6, HDAC7, HDAC8, HDAC9, HDGF, HEXIM1, HEY1, HGF, HHEX, HIC1, HIF1A, HIF3A, HINFP, HLF, HLX, HMGA1, HMGB1, HMGN1, HNF1A, HNF1B, HNF4A, HNF4G, HNRNPD, HOXA10, HOXA11, HOXA5, HOXA7, HOXA9, HOXB13, HOXB4, HOXB7, HOXC6, HOXC8, HOXC9, HOXD10, HOXD3, HOXD8, HSF1, HSF2, HTATIP2, HTT, ID1, ID2, ID3, ID4, IFI16, IFNA17, IFNA2, IFNA4, IFNB1, IFNE, IFNG, IFNL1, IGF1, IGF2, IKZF1, IL10, IL11, IL12A, IL12B, IL13, IL15, IL17A, IL17B, IL17C, IL17F, IL18, IL19, IL1A, IL1B, IL1RN, IL2, IL21, IL22, IL23A, IL24, IL25, IL26, IL27, IL3, IL32, IL33, IL36A, IL36RN, IL37, IL4, IL5, IL6, IL7, IL9, ING1, ING2, ING4, INHA, INHBA, INHBB, IRF1, IRF2, IRF3, IRF4, IRF5, IRF6, IRF7, IRF8, IRF9, JAG1, JAG2, JARID2, JUN, JUNB, JUND, KAT2B, KAT5, KCNIP3, KDM3A, KDM5A, KDM5B, KHDRBS1, KIDINS220, KITLG, KLF1, KLF13, KLF15, KLF2, KLF4, KLF5, KLF6, KLF9, KMT2A, KMT2D, LBX1, LEF1, LEP, LHX1, LIF, LITAF, LTA, LTB, LYL1, MAFG, MAML1, MAX, MBD1, MBD2, MDM2, MECOM, MECP2, MED1, MED13, MED15, MED26, MEF2C, MEF2D, MEIS1, MEN1, MEOX1, MEOX2, MIF, MITF, MLX, MLXIPL, MNT, MRTFA, MRTFB, MST1, MSTN, MSX2, MTA1, MTF1, MTPN, MXD1, MXI1, MYB, MYBL2, MYC, MYCBP, MYCL, MYCN, MYOCD, MYOD1, NAB1, NAB2, NACA, NAMPT, NANOG, NCOA1, NCOA2, NCOA3, NCOA6, NCOR1, NCOR2, NEO1, NEUROG1, NEUROG3, NFAT5, NFATC1, NFATC2, NFATC3, NFE2L1, NFE2L2, NFIA, NFIB, NFIL3, NFIX, NFKB1, NFKB2, NFKBIA, NFKBIB, NFKBID, NFKBIE, NFKBIZ, NFYA, NFYB, NFYC, NGF, NKX2-1, NKX2-3, NKX3-1, NKX6-1, NLRC5, NODAL, NOG, NOTCH1, NOTCH3, NOTCH4, NPAS1, NPAS2, NPM1, NR0B2, NR1H2, NR1H3, NR1H4, NR1I2, NR1I3, NR2F1, NR2F2, NR3C1, NR3C2, NR4A1, NR4A3, NR5A2, NRG1, NRG2, NRIP1, NRL, NUPR1, ONECUT1, OSM, PA2G4, PAX1, PAX3, PAX5, PAX6, PAX7, PAX8, PBX1, PDGFB, PDGFC, PDGFD, PDX1, PER2, PF4, PGF, PGR, PHB1, PHB2, PHC1, PIAS1, PIAS2, PIAS3, PIAS4, PITX2, PLAG1, PLAGL1, PLAGL2, PLRG1, PML, POU2AF1, POU2F1, POU2F2, POU5F1, PPARA, PPARD, PPARG, PPARGC1A, PPARGC1B, PPBP, PPP1R13L, PPRC1, PRDM1, PRDM16, PRL, PROK1, PROX1, PSMD10, PTTG1, PURA, PYCARD, RARA, RARB, RARG, RB1, RBCK1, RBL1, RBPJ, RCAN1, RCOR1, REL, RELA, RELB, RFX1, RFXANK, RORA, RORC, RUNX1, RUNX2, RUNX3, RUVBL1, RUVBL2, RXRA, RYBP, SATB1, SCGB1A1, SERTAD1, SERTAD2, SF1, SHOX, SIAH2, SIM1, SIN3A, SIN3B, SIRT1, SIRT2, SIX1, SIX3, SIX5, SKI, SKIL, SMAD1, SMAD2, SMAD3, SMAD4, SMAD5, SMAD6, SMAD7, SMARCA2, SMARCA4, SMARCB1, SMARCE1, SNAI1, SNAI2, SNAI3, SOX1, SOX10, SOX11, SOX17, SOX18, SOX2, SOX3, SOX4, SOX6, SOX7, SOX9, SP1, SP100, SP2, SP3, SP7, SPDEF, SPI1, SPIB, SPIC, SPP1, SQSTM1, SREBF1, SREBF2, SRF, SRSF2, SSBP2, STAT1, STAT2, STAT3, STAT4, STAT5A, STAT5B, STAT6, SUB1, SUPT16H, TAF1, TAF12, TAF4, TAF4B, TAF6, TAF7L, TARDBP, TBP, TBPL1, TBR1, TBX2, TBX21, TBX5, TBXT, TCF3, TCF4, TCF7, TCF7L1, TCF7L2, TCL1A, TEAD4, TFAM, TFAP2A, TFAP2B, TFAP2C, TFAP4, TFCP2, TFDP1, TFDP2, TFEB, TFEC, TGFA, TGFB1, TGFB1I1, TGFB2, TGFB3, THPO, THRB, TIMP1, TLE1, TLX1, TNF, TNFSF10, TNFSF11, TNFSF12, TNFSF13, TNFSF13B, TNFSF14, TNFSF9, TOB1, TP53, TP63, TP73, TRIM24, TRIM33, TRIP11, TRRAP, TSC22D1, TSC22D3, TSLP, TWIST1, TWIST2, UBN1, UBTF, USF1, USF2, VAV1, VAV3, VDR, VEGFA, VEGFC, VEGFD, VENTX, VHL, WDR77, WNT1, WNT2, WNT3A, WNT4, WNT5A, WNT7A, WT1, WWC1, WWTR1, XBP1, YAP1, YBX1, YBX3, YWHAB, YY1, ZBTB16, ZBTB17, ZBTB7A, ZBTB7B, ZEB1, ZEB2, ZFP36, ZIC1, ZIC2, ZMIZ2, ZNF148, ZNF202, ZNF350, ZNF384, ZNF746
Column: mmc4.xlsx-Sheet1-Unnamed_1
Caption: Supplementary Table S4List of upstream regulators governing LSECs and HPCs during liver regeneration. Upstream regulator analysis was performed on the dataset of significantly differentially expressed genes by the comparison with the sham control at each time point in LSECs and HPCs using the IPA program

Paper: PMC5652006
